Paper: PMC7253413
Source: Rummagene, which extracts columns of genes from supplementary tables. Genes are given as human symbols even where the study used another organism, and not in the table's order.

Column: 41467_2019_12438_MOESM2_ESM.xlsx-gained_or_rescued_PTVs_per_gene-gene
Caption: In order to provide an overview of the functional impact of MNVs (Fig. **1**)  Dataset 1
Genes (1555): MYO3B, FSIP2, STK17B, LRRC63, GOLGA6D, RPS6KL1, DTL, SLC12A2, BCL2L2, NUP214, ZBTB20, DRG2, U2AF1L4, CHD7, KIF26A, ATAD3A, DOCK6, SALL2, SYNE1, LIN37, CPLANE1, LCE2A, CBY1, SPEG, STON1-GTF2A1L, TNFRSF21, NADK, NUP133, ZNF835, RPL3, KIF6, MAGI3, PPIP5K2, STAB1, MARF1, LPP, LMBR1, NVL, ADAM8, TTLL6, ZNF512B, MAP1LC3C, DNHD1, SCRN1, CYP2A13, SCN4A, PTPRH, DCAF6, EDNRB, AGAP3, NEFH, PERM1, SCAP, ATAD3B, SRRD, MLEC, SLC39A4, POLQ, NOD1, HS1BP3, MAP1B, ABCC12, ARAP2, ATM, ENPP2, NEUROG3, NPAP1, PIK3C3, CORO1C, WDFY4, TLE4, ENTPD4, PLCB3, OR52K1, MTHFR, CDK5RAP2, MYH15, MYO9B, ZFYVE28, SIAE, ZAN, RGL4, ZNF813, DLX5, EVC, ABAT, PLEC, REXO1, AKAP13, CASQ2, CHRM5, BUD13, SORBS3, ELOA, CCDC73, PTPN22, AVEN, HLA-DPB1, ITGB7, PPP1R12C, ANKRD27, ZW10, TEKT3, CCDC157, ACD, PIK3C2G, NPIPB5, DNAH2, OR51D1, IL2RB, FMNL1, USP1, FERMT3, EPG5, NLRP13, ATP1B3, PCNX4, ACVRL1, MLH1, RYR1, BIRC6, DAGLB, TTC7A, ITGB2, THBS2, COL11A1, SHFL, SPTB, GRK4, PPP1R9A, WDR72, FBXO15, WWOX, RANGAP1, A4GALT, MBD5, EDDM3B, HLA-DQB1, USP25, OTUD7A, GPR137B, REXO2, MPDZ, FAT2, OBSCN, CDC20B, LRRC43, PRMT3, CLGN, ANXA2R, SPRR3, RPAIN, ZNF74, TRIT1, SCN10A, SLC5A8, CDK5RAP3, TEX44, MEFV, LAMA5, CDR2, KDM1B, NUDT16, LILRB4, MNS1, SGSM2, STAM2, ZMAT1, QPCT, EXOSC9, ZNF514, LOXL4, KHNYN, FNIP1, INHBC, DDX49, ZNF528, MVB12B, NUP153, ANKK1, COL27A1, CEP164, TMEM140, SPATA31D1, SH3BP2, PATE1, SUPT16H, VWA3B, RBM26, CROCC, SBSPON, C8orf58, NLRP4, DDX54, TONSL, AKR1B15, LIPI, MECR, HARS1, GSX2, FOXRED1, S100A16, CDC42BPG, GTSE1, PLAAT2, CST1, MYO5C, CCDC159, MECP2, IL12RB1, UTP6, OR6V1, MUC20, PRAME, ZNF574, CRAMP1, ZNF135, PUM1, CST4, SNX6, ADAMTS9, ABCA12, VAMP8, KRTAP5-10, TEKT5, UGT1A8, NAGA, ZNF99, MYO15A, GCN1, PATZ1, ERMP1, CHEK1, ZNF804B, FZD1, ASAP1, TAAR6, GFOD1, EPHA3, OR5M10, RBM19, GZF1, LRTM2, BACH1, PCDH7, TERF2, UQCRFS1, ENTPD3, IGSF10, ATP8B4, CAD, ROBO3, BCAR3, DCAF8, ZNF106, SH3RF2, CCNJL, ZNF397, HIBCH, TBC1D24, GBP1, IBSP, SLC25A45, XIRP1, SLC6A17, NPAS4, EVI2A, ZNF707, PCDH10, TRAPPC12, OVCH1, NBPF12, MNX1, SCN9A, AGTR2, SLC47A1, ZSCAN20, DHX8, SACK1F, KIF7, RCAN3, SLX9, CIMAP1C, ADAM17, HLA-C, ARHGEF33, TAGLN3, DCHS1, VPS18, RNASE11, MROH6, MSX2, ASTL, HTR1D, PMS2, USP42, ANGPT4, TRIM71, PTPN7, CASP9, SEMA5A, NLRC3, ARHGAP22, CYP26C1, PANK4, PLCG2, CPOX, CHCHD6, DSP, ZBTB17, CHD4, SOAT1, TWSG1, SRSF4, VCAN, ADAMTS4, KIAA0753, FBP1, PNPLA1, SAPCD1, ZNF324B, TCFL5, BAZ2A, N4BP1, HAGH, RECQL5, HIF3A, POLE2, ADGRE3, FBXO42, HABP4, ZNF17, IRAK4, CEP57, PCDHA11, CLPTM1, NCKAP5, C7orf57, IRAK2, GDPD5, KCTD3, ZFP69B, BET1L, THAP3, MYH8, JAG2, PINK1, SIRPB2, VWDE, RIPOR1, TPSG1, EXD2, ADGRB3, LTF, CFAP47, MYOCD, ARSG, PSKH1, CD38, CCDC172, MEOX2, BOD1L1, TMEM254, ASMTL, SSC5D, CCDC180, RYR2, CELA2B, TAS2R20, PLXNA1, SRGAP1, SLC52A1, S100Z, GPR42, ORAI2, SPTBN4, ENO4, DUOX2, CELSR1, MT4, LAMA1, TRIM10, TRIM50, ZNF732, IKBIP, BBS5, HSF2, KRTAP10-7, KRT32, ZNF560, DNAH11, OPA3, RASSF7, MINDY3, CDAN1, CCDC124, PRDX5, KATNAL2, MYH3, MTX2, RUNDC3B, TLL1, FPGT-TNNI3K, RSPO4, HORMAD2, SGSM3, SYNE2, HADH, GRIK3, WDHD1, DTNA, SPATA21, GRM5, ANKZF1, NBPF15, SLC26A1, RUNDC1, RGPD4, DDX41, ERP44, KDF1, HLA-DRB1, PHC2, MAN2B1, POLR3D, DACT2, FBLN1, RSPH9, PTK6, APOL1, TTN, CCDC138, AKAP9, APOC4, MAGI2, ZNF324, KIF2B, CYP2W1, MRGPRX4, ZNF385A, AKIP1, P3H4, SYT8, ALOX12, KIAA1217, NINL, POLR1A, KLRC3, TTC39B, CD109, OR8K5, GP6, TCHHL1, PABPN1L, SPATA31E1, HLA-DQA1, C1orf167, NGB, INTS3, TAPBP, TMEM129, DLC1, CGN, PRLR, HOOK2, RGS22, ZNF814, RFXANK, ZNF749, XRN2, AMT, P2RX1, MUC4, LCMT2, CHMP2A, AMHR2, USP17L2, DOCK10, ZNF717, CBS, TNFRSF13B, POLE, KPLCE, ESPL1, GOLGA8M, MAPK12, DOCK5, FASTK, NAT9, COL6A2, GCDH, PSMB1, SIDT2, GUCY2C, FBXW8, DST, SURF2, OR52N1, PCDHA5, COMMD1, HIVEP1, ECHDC3, DZIP1, OR1A1, NLRP1, ZNF689, CASP10, CCDC88B, SLC9B1, MSL2, ACOT12, TECRL, CPA6, GLRX2, MACF1, AK9, CCDC66, USH1G, ENGASE, PCDHB11, HS6ST1, SLC18B1, PKP4, IMPG1, PCLO, RDH5, USP9X, ETFDH, DMWD, TNNC2, TCN1, IFNA4, ZBED2, TMPRSS9, ZNF541, RETSAT, XAGE5, ITGAE, OR8H3, STRIP2, ZSWIM9, SNX32, ZKSCAN7, COQ8A, CIMIP1, MITD1, MATK, LANCL3, CEP68, FN1, CCDC71, MYO7A, STXBP5, FAM114A1, WWC1, HOXA2, SYNJ2, SLIT3, ZNF641, PRG3, TUT4, RUNX1, SNX19, RUFY1, FERMT1, CACTIN, TAF5L, ZBTB42, PKHD1, FNBP1L, VPS13B, LILRB2, SLCO1C1, NUDT13, SPTA1, ZNF544, NUAK1, GPR68, CLASP2, CLEC11A, PCNX3, ESPNL, PLEKHG4B, PSMG4, PDPK1, IL36A, IFT54, ECHDC1, SPAG4, FOS, IL20RB, TOGARAM2, TNNI3K, RBAK, PRDM15, CES5A, TRPM4, CRACR2A, ZNF285, TAF1L, NALF1, ZNF69, ZCCHC2, GBP6, OR5M8, METTL25, APOBEC3G, DACT1, ELP5, R3HDM1, HSPG2, KIF19, SIAH3, LMLN, ARHGAP20, CELSR3, OR5L2, RINL, AFAP1L2, C5orf34, KIAA1614, OR4A5, TNC, FAT3, MARCKS, ZNF556, RAET1G, PEX1, CNTNAP4, MYO1B, HBS1L, NUDT16L1, ACTR6, CLCN1, CYP2D6, INTU, CCPG1, CUBN, LRP12, PHLDB2, TAAR1, CRELD1, MUS81, CRTAC1, TRABD2A, ERCC2, VIRMA, STOX1, PDE6B, XRCC1, LRRC56, ZNF486, PSG4, ANGPTL5, COMP, PLCG1, ZNF354A, ERAP2, TGM1, PRDM5, HEMK2, UGT2B4, UGT1A5, LTBP1, NLRP8, VARS2, EIF2AK1, PNPLA7, PYDC2, ISM2, MIB2, NPBWR2, COL21A1, POLR3F, ITIH1, NLRP12, TMCC3, LAMA2, MROH2B, RNMT, TNMD, ZNF841, SPTBN2, TOP2B, TTC27, LGI3, OR5T2, TMEM50A, OR10R2, ZNF391, A2ML1, HS3ST3B1, COL16A1, ZNF770, ANKS1B, MYO1C, KBTBD7, SPDYE1, ACRBP, COX19, SYNPO2, NPC2, MSGN1, RNPEP, GANC, RABEP2, VEGFA, DZIP1L, EGFLAM, AIP, KCNQ3, SPINK5, ELAPOR1, TRIM62, KCNN3, DNAH9, ATP1A4, GPD2, DNAAF8, ZNF790, TXNDC2, BTNL3, ASPM, PCDHA1, PIK3R6, CACNA1B, FGF18, ADSS1, DUSP11, CNTN2, BTBD8, RAB21, IER3, ECE2, CCDC175, DNAJC18, DEPDC5, PABPC4L, FHOD3, MFRP, CACNA2D4, EVPL, GOLGA6L6, CHI3L2, OR2M3, OLFML2B, KDM2B, MAST4, AHNAK2, DMXL1, SPAG8, SENP6, SAMD11, ARFGAP3, THRB, ITGB3, ALMS1, MYO3A, SDC1, NUTM2E, TTC5, ASIC1, OR10AG1, TDRD6, OR5T1, TIPIN, RBM12B, NUDT6, CBLN4, WARS1, ZNF680, EGLN2, TRPV5, SZT2, MATN1, GBA2, ABCB1, ACAA2, FAT4, LPCAT1, MYO18B, ZDHHC12, ATP2A1, PCYOX1L, USP6NL, IL37, URB1, ANKRD36, PIWIL2, CGB8, SRRM1, ZNF233, ZNF197, OR10G4, ZNF208, USHBP1, VPS13C, CR2, GPR132, KIDINS220, CSPG4, ARHGEF25, APC, TMEM74, AGRN, SLC2A4RG, ENAM, RPS19BP1, TAF9B, ABCC5, LRFN2, PKD1L1, TP53BP1, AKAP5, TUBD1, TUBB3, RLBP1, ZEB1, SLC13A4, IFI35, APOBEC3F, EXOC3, OR10D3, AEBP1, SETD5, SSTR3, HIRIP3, OR56B1, BTN3A2, SSX5, PLCE1, IFIT1, SNX11, RBBP6, RRBP1, IGFN1, ETV2, COL12A1, ZSCAN31, GNB4, GMPPB, AASDH, VIT, BPTF, ARHGEF10L, ACOT11, CD180, APOL3, VRK2, OPRD1, CABIN1, LRP1B, SLC6A3, HBEGF, SLC5A4, ZNF589, GOLGA6L2, COL9A3, FCHO1, ADAMTS2, PLXNB2, ZNF100, RIC8A, OR6M1, KLK14, ZSCAN23, SLC22A25, CILP, CPAMD8, MMP25, CD1D, ACAP3, ZFYVE1, GALR2, UBTD1, B4GALNT4, ZNF565, ZNF45, C11orf68, KRTAP5-1, TNS1, NOTCH4, HMCN1, SKIC3, KRT84, LRTM3, CP, GINS4, BLTP1, MRGPRX1, BSX, C9, CARD14, COMMD8, RAB40C, CAPRIN1, CYP4Z1, MYH6, CLPB, VWF, ITPR2, MAP7, TAS1R2, IFT122, RP1L1, OTOP3, ZNF837, INTS1, NAGPA, EFCAB14, CTDSPL, MTCL1, TP73, TDRD5, ERC1, SKIC2, DENND5B, USP53, DNAJC5G, ADAMTS12, DGAT2, BAP1, CLCA2, ZNF782, KIF20B, SSX1, ABTB2, ADD2, DRC10, CEP250, LRRC15, SLC4A5, ALPK1, SLC27A6, PIGP, TTLL8, MINAR1, NLRP2, ZBP1, TRAK1, RAB6C, CTU2, ADAMTS7, RSPH3, GPAT4, AOC3, LDHAL6A, CREBZF, CYP21A2, RUSC1, GASK1B, CNBD2, PCDHA12, PDCL3, SIX5, SAMD15, EIF5B, QSOX1, EPN3, OR13J1, IL17RD, ASMT, ZNF573, ZNF354B, GRIN3B, KTN1, INHA, MYL5, SP110, S100A2, EPHB4, FCGRT, FOXP2, DIP2A, USH2A, GRIA1, RGPD1, NBPF9, SEC22A, AZIN1, TSEN54, KIF15, ZNF337, FBXW12, KRT15, RECQL4, OR10H3, ARRDC4, MGAT4C, TNFRSF25, MTOR, RNF40, ASGR1, MON2, MUC17, OSBPL6, OR5F1, OR52N4, TASOR, ANKLE1, BRD1, COL6A3, RHCE, DRC1, MYH4, PRSS56, WBP11, FBXL8, B3GAT3, SH2D7, ABHD16B, ARHGEF15, CLINT1, GPR158, FCGBP, DPP3, METTL25B, VPS37A, CHGA, CFAP61, DDX31, ZNF764, ADCK1, MS4A14, LENG9, RASGEF1B, TMEM101, PNPLA6, CHPF, ZNF254, FGFBP2, FAM86B1, PLEK, OR5K4, SLC2A11, ABCA5, ACBD3, RNF150, ANAPC5, OTUD6B, TACC2, AP3B1, ARHGEF28, HEPN1, ULBP3, RPAP1, RPH3A, SPRED2, NUDT22, NEXMIF, TECTB, IQSEC3, OTOGL, ZNF827, NFKBIZ, DOP1B, MRGPRX3, NFX1, ATP11A, NTN4, EPHA2, FASTKD3, XIAP, FAM161B, TLDC2, ADGRF3, ITGA11, MEF2A, FYB1, FAM117A, BTN3A3, WDR25, S100A10, AKAP12, ZKSCAN2, HEATR6, KCNH8, OR10G8, VSTM1, CD1E, SHROOM3, FREM2, DMXL2, HRNR, TRIM8, SDR39U1, GALC, FYCO1, MYH11, ATXN2, HKDC1, EFCAB6, MIER1, AFF1, CNN1, FABP12, RAVER1, CFAP107, LDLR, HDAC5, LRRTM1, N4BP2, QRICH2, USP6, MSH4, ZNF335, PRRT4, RFK, ACAP1, FMO5, NLRP6, FBXO2, OR1L6, CCDC85A, DTHD1, SLCO2B1, MAP3K19, F7, THAP8, SAXO2, BLOC1S3, SPMAP2L, ZNF276, CCDC102B, CKAP5, NCOA3, PHF14, PLA2G2C, ZNF628, ZNF132, NRAP, LOC102724197, BRPF3, RIF1, LHCGR, MBOAT7, ABL1, OR4F6, APBB1, APPL1, TFB2M, RBM47, NXNL2, RD3L, CRACD, FLG, SPOCD1, SPATA31F1, AQP12B, SBNO2, ZMYM6, GOLGA4, DNAJB8, ARHGEF18, BSPRY, WDR59, FBN3, DHX16, MSH3, PARN, EIF3A, TENT4A, CNKSR1, LIMS1, DLG5, SCRG1, RBM38, PIEZO1, KCNB2, OR6N1, MDN1, OR14C36, MTAP, INAVA, PHACTR4, DKK4, ANKS6, NAGS, SLF2, FTHL17, RBM20, ZC2HC1A, STRADA, SLFN11, ZNF727, ZNF251, SPMIP7, CEP192, OR51T1, MAK16, DNER, NDUFB6, ANKRD20A1, PCDHB4, CHD5, NKX6-2, TNNT1, CUL7, ARID2, MRPL22, EPOR, IGSF3, SH3BP1, CCDC87, CCDC136, PLPP2, LAMB3, TAS1R3, FBXL7, PCDHB7, CD96, LCE1A, MARCHF4, SLITRK6, GOLGA3, TMEM270, RBM5, PTH2R, RBMS3, TBC1D9, CNTNAP3, ACSM2B, CCKAR, TEP1, THOC6, GAK, MFSD6, ZNF497, FAM76A, ARHGEF10, TPR, FOLH1, MROH2A, PRMT2, EIF2AK2, OXER1, TCERG1, HOXA4, MOV10L1, AVL9, TBC1D9B, CAPN5, GFM2, THRAP3, ODAD1, OR6C68, GOLGA8T, SYNE4, RAVER2, TREML4, EPS8L2, VPS35, MAPKAPK3, ZNF30, SPEM1, SERPINB3, LLGL1, NEMP2, ABCA13, TSPOAP1, ADGRG6, OR4E2, KAT6A, LRRIQ4, ZNF28, ZFPM1, CEP89, DTNBP1, NUCB1, PLPP1, ABHD14B, ABCF1, TELO2, GALNT17, SIGLEC9, BEST3, PDCD2L, PCDHGB6, SYNJ1, CD63, B4GALT1, THAP9, PSG9, LRRFIP1, FGFR3, DTX2, HLCS, IGDCC3, PRR23C, SAFB2, INPP5D, DCAF12, SIGLEC1, DKK1, FAP, INSL4, GPR52, UGT1A3, PCDHA10, OR1L1, SREK1, SACK1H, ERBB4, OPTN, GGT7, DNAJC28, PROX2, DOK7, STON1, PPP1R14A, ERGIC3, ATL2, TXNDC11, RAPGEF6, PADI4, MUC12, C2CD3, RHOT2, SCLT1, ARL6IP4, OR2T8, NBPF1, UNC79, MUC16, ZFAND4, MYOM1, FKRP, KRTAP10-1, RIMS2, TCP1, AKAP17A, CAND2, OR10A2, DOCK1, ROS1, CATSPERH, FREM3, ABCA1, IRAG1, ACSS2, STMN2, DCTN1, DNAJC7, NCOR2, ZSCAN18, CCDC27, VWA1, BCL2L2-PABPN1, SLC38A8, OR2T12, SACS, DGKH, SDHA, BMS1, RNF213, ZNF256, KIF3C, NBAS, NHSL3, IL40, TAS2R43, TJP2, CCDC88C, EPPK1, PRR21, ADCY9, CHST6, OR1N2, HTR3C, SLC7A14, RIOK2, PDE2A, AIFM3, KCNE2, GASK1A, PCDHB8, METTL27, OAZ3, C19orf25, ATP13A1, LEPR, JPH2, GREB1, APOLD1, CEP126, EYA2, DTX1, LPCAT2, MYOM3, TMC8, ACTN1, TRPC3, FAM20C, PROCR, CCDC57, FXYD1, NCEH1, G3BP1, ZNF687, MCM4, HAP1, ZNF598, USP50, NSD2, LAMB1, COL24A1, CEACAM6, AZI2, NEB, MC1R, SYNM, CYB5R5, CTNNA2, WWP1, FHOD1, CNGB3, SLC12A6, MTR, PTPRZ1, SLC39A2, CRISPLD2, NOSIP, ADGRD2, PCM1, SCARA3, ATOSA, TALDO1, PLXNA3, SPEF2, POU6F2, HRG, SV2C, GSPT1, PHYH, HIBADH, OTX1, SLC17A4, AFAP1L1, TRAPPC14, SMPD4, PLSCR5, CCZ1B, RFX8, DZIP3, EPM2A, EMILIN1, ABCA7, NPIPA8, RABGAP1L, DOCK2, OXA1L, PLCXD1, MPND, ZBTB40, RNF157, OR4D1, CIITA, EFR3A, KDM4E, ANKAR, SORBS2, MRGPRD, PIKFYVE, MKI67, PTGR3, PXN, CAMSAP2, CHRDL2, HEATR1, RBFA, SHISAL2A, NRBF2, PGM1, ADAM21, NFATC4, OR7G3, KRTAP4-2, PRODH, GPR83, TICRR, MAN2A2, OSBPL8, CERCAM, BCL6B, TTC6, DPH1, KRT4, RABEPK, OR5B21, PGPEP1L, RLN2, RTCA, GALNT14, ANGPTL3, FAHD2B, CDH19, EXOC3L4, SLC17A6, SIRT2, NWD1, PEX19, GAGE12J, TAMALIN, MYO1G, MYCBPAP, DHCR7, TRPV4, PRAMEF5, FLG2, MSR1, APOE, EFCAB3, ZNF264, RPUSD4, MANEA, CGB7, F5, C15orf61, CLTCL1, PRUNE2, SLFN14, KANSL1L, ARFGEF3, ARHGAP25, ULK1, DALRD3, ITPRIPL1, NSMCE3, ARK2C, ZC3H14, ARHGAP29, PC, GPRIN1, DEF6, EPRS1, CATIP, ARHGAP39, H3-4, MAT2B, C4orf36, ZCCHC14, GPR179, ADAMTS5, PGS1, ACACA, SLC25A52, CCDC150, KCNH7, PRIMPOL, CORIN, DYNC2H1, SIRPG, IQGAP3, ZNF181, RASGRP3

Column: 41467_2019_12438_MOESM3_ESM.xlsx-Gained_nonsense-gene
Caption: understand the impact of these variants in clinical applications, we also annotated MNVs in 607**2**  Dataset 2
Genes (13): MUC12, TMEM81, FYCO1, BOK, INSL4, DNAH5, HLA-C, ZNF717, SLC39A2, MUC17, ZNF813, TLDC2, ANKRD36

Column: 41467_2019_12438_MOESM3_ESM.xlsx-Changed_missense_highCADD-gene
Caption: understand the impact of these variants in clinical applications, we also annotated MNVs in 607**2**  Dataset 2
Genes (110): CARHSP1, CGREF1, RNF215, ADAMTS14, PPP2R3B, UGT2B11, MT-CYB, SAA1, ADAMTS17, FREM2, F13B, DYNC2H1, GOLGA8M, NOD2, OR5F1, PLIN4, PCDHA9, ENTPD2, COL4A3, SBSN, CHD1L, AGAP4, KLHDC7B, KRT86, POTEB2, NEB, A2ML1, ELAC2, RGPD4, KCNQ1, DCUN1D3, PPP1R9A, CLCNKB, NPLOC4, POP5, KANSL2, NRG2, SREK1IP1, FAM81B, ACIN1, EXOC4, OBSCN, FEZ2, RTTN, PSMG4, ZNF717, REEP1, TNNT1, RNF128, JAML, CD207, FAM186A, OPN1LW, ZNF737, NETO1, WDR55, PKD2, DCHS2, PRR21, KRTAP9-9, TMSB4X, KANK3, CYP27C1, NPIPA3, SERPINH1, POLR2A, POC5, OR52E4, SLC24A2, TFAP2E, ZNF354C, DOCK11, TMX1, RERE, AHNAK2, PDE6A, RBMXL3, RYBP, MINAR1, CFAP47, CHST10, OR10A2, WDR18, LRBA, ATRAID, PBRM1, R3HCC1, FOXD2, HEATR1, FYCO1, MAGEC3, POPDC3, CGB2, DNAH5, SEMA3C, CNOT4, TBC1D3F, R3HCC1L, GP6, NOTCH4, FBRSL1, RYR3, POLA1, STING1, KIF7, NES, CABLES2, SELENOI, HNRNPCL1, SMYD2
